Gene lists read by software from the paper's tables and supplementary files (Rummagene). Names were converted to human gene symbols, whatever the organism studied; row order is not kept.

Genes (8): FFAR4, FFAR3, TAS1R3, TAS1R1, FFAR2, LPAR5, GPR139, GPRC6A
Column: animals-13-03120.nxml--Gene
Caption: of Primer3Plus (version 2.3.1, Free Software Foundation, Boston, MA, USA) and are listed in **Table 2**  Primers used in the study for mRNA analysis 1T1R1T1R3mGluR1mGluR4CaSRGPR139GPRC6AGPR92FFAR2FFAR3FFAR4β-actin

Paper: PMC10571881
